Paper: PMC9257029
Gene lists read by software from the paper's tables and supplementary files (Rummagene). Names were converted to human gene symbols, whatever the organism studied; row order is not kept.

Column: fphar-13-918219.nxml--Gene
Caption: except for CYP340-rs35599367. Genotype and allele frequencies of the study population are shown in **Table 2**  Observed genotype and allele frequency of SNPs in the present studyCYP3A5CYP3A4CYP2C9CYP2C19CYP1A2
Genes (5): CYP3A5, CYP3A4, CYP2C9, CYP1A2, CYP2C19
